Source: Rummagene, which extracts columns of genes from supplementary tables. Genes are given as human symbols even where the study used another organism, and not in the table's order.

Genes (7): CXCL1, CXCL2, CXCL3, GDF15, IGFBP3, IL6, TP53
Column: fendo-16-1675245.nxml-Table_1-Genes

Paper: PMC12540127
